Paper: PMC6588279
Source: Rummagene, which extracts columns of genes from supplementary tables. Genes are given as human symbols even where the study used another organism, and not in the table's order.

Column: pone.0218576.s005.xlsx-Sheet1-Unnamed_3; pone.0218576.s005.xlsx-Sheet1-Unnamed_7
Caption: samples with a detectable CPE in 27% (36/133) of the cultures (Fig 2 and **S3 Table**)  Isolation of EHV-2 and EHV-5 from nasal swabs and PBL samples.Virus isolation with regard to specific foals and mares.(XLSX)  Click here for additional data file
Genes (6): ATP5PF F10 F11 F12 F2 F3
